Paper: PMC9675320
Source: Rummagene, which extracts columns of genes from supplementary tables. Genes are given as human symbols even where the study used another organism, and not in the table's order.

Column: v1.xml-Table_1-MMR_protein
Genes (5): MLH3, MSH6, MLH1, MSH2, MSH3
